Paper: PMC13777596
Source: Rummagene, which extracts columns of genes from supplementary tables. Genes are given as human symbols even where the study used another organism, and not in the table's order.

Column: EMIDDT-26-E18715303432896_SD1.pdf-1-LASSO_Regression
Genes (14): ALOX15 CAV1 CYP1A1 CYP21A2 DHCR7 GLA INSIG1 LPIN1 NFKB1 PIK3R1 PPARG PPP1CA SEC24B VAPA

Column: EMIDDT-26-E18715303432896_SD1.pdf-1-SVM-RFE
Genes (15): ALOX15 CYP1A1 CYP21A2 DHCR7 GLA INSIG1 LPIN1 MBTPS1 NFKB1 OSBP PIK3R1 PPP1CA SEC23A SEC24B VAPA

Column: EMIDDT-26-E18715303432896_SD1.pdf-1-Boruta
Genes (17): ALOX15 CAV1 CYP1A1 CYP21A2 DHCR7 GLA INSIG1 LPIN1 MBTPS1 NFKB1 OSBP PIK3R1 PPARA PPARG PPP1CA SEC24B VAPA
